Gene lists read by software from the paper's tables and supplementary files (Rummagene). Names were converted to human gene symbols, whatever the organism studied; row order is not kept.

Genes (8): ATP5PF, F10, F2, F3, F5, F7, F8, F9
Column: main.nxml--Function_number
Caption: F1F2F3F4F5F6F7F8F9F10

Paper: PMC9578997
